Gene lists read by software from the paper's tables and supplementary files (Rummagene). Names were converted to human gene symbols, whatever the organism studied; row order is not kept.

Genes (22): ANP32A, CDK19, CORO1B, CRY2, DLG5, EP400, EPHB2, FNTB, GNL3L, MARK4, PI4KA, PLEKHJ1, RAB1B, RALY, RHOT2, SHBG, TBC1D10A, THRA, TINF2, TMEM222, UPF1, ZNF142
Column: 12859_2019_Article_2775.nxml--AC
Caption: most significant genes (with the least q-values) in this analysis are presented in Table **2**  The top-ranked genes across the risk levels of death by the MFSelector methodATICSART3CRLS1DSTEMG1FESHSP90AB1PEBP1PMS1PPP6C

Genes (24): FKBP3, FRAT1, GRK7, HINFP, INPP5K, KLF13, MC4R, MDH2, MKNK2, NARF, PACSIN2, PRKACA, RARA, RFXANK, SIRT2, STAT3, TACR2, TMEM39B, TPPP, TSSC4, TUFM, URGCP, WASF2, YIF1A
Column: 12859_2019_Article_2775.nxml--SCC

Genes (13): ADD3, DMTF1, EXOC1, FRYL, ITGAV, KIF5B, KRAS, POLK, RGS2, SHOC2, SLC4A1AP, SOD2, USO1
Column: 12859_2019_Article_2775.nxml--Unnamed_2

Genes (13): ARF6, C21orf91, ELK3, EPS15, IBTK, KPNA5, MTF2, MYL12A, PPP1CB, RUFY2, RWDD1, STX7, TBK1
Column: 12859_2019_Article_2775.nxml--Unnamed_3

Genes (11): DEFB1, EIF2S1, HSPG2, IBTK, MMP1, PAK2, S100A2, SH2D3C, SPHK1, TP53AIP1, UBR7
Column: 12859_2019_Article_2775.nxml--Unnamed_4

Genes (10): ATIC, CRLS1, DST, EMG1, FES, HSP90AB1, PEBP1, PMS1, PPP6C, SART3
Column: 12859_2019_Article_2775.nxml--Unnamed_5

Paper: PMC6458730
